Paper: PMC8950780
Source: Rummagene, which extracts columns of genes from supplementary tables. Genes are given as human symbols even where the study used another organism, and not in the table's order.

Column: ijms-23-03067.nxml--Gene_and_Locus
Genes (7): RFC1, CREBBP, FPGS, ASNS, TYMS, DHFR, NR3C1
